Gene lists read by software from the paper's tables and supplementary files (Rummagene). Names were converted to human gene symbols, whatever the organism studied; row order is not kept.

Genes (8): IFITM3, IFI6, ISG20, IFNL1, IFNL3, IFNA5, ISG15, IFNA2
Column: mBio.01372-19.nxml--Gene
Caption: transcript amplification. Forward and reverse primer sequences used for other genes are shown in **Table 1**  Primer sequences used for qRT-PCRIFNA2IFNA5IFNL1IFNL3IFI6ISG15ISG20IFITM3

Paper: PMC6635530
